Paper: PMC13510795
Gene lists read by software from the paper's tables and supplementary files (Rummagene). Names were converted to human gene symbols, whatever the organism studied; row order is not kept.

Column: v1.xml-Table_2-Target
Genes (5): CD276, EGFR, EPHB4, ERBB2, FOLR1
